Paper: PMC12055983
Gene lists read by software from the paper's tables and supplementary files (Rummagene). Names were converted to human gene symbols, whatever the organism studied; row order is not kept.

Column: 41467_2025_59298_MOESM5_ESM.xlsx-SupplementaryTable5-Timepoint-S-gene
Genes (324): ACTB, ACTG1, AKIRIN2, ALKBH7, ANAPC15, ANP32B, ANXA2, APOBEC3H, ARF1, ARHGDIB, ARID5A, ARPC5L, ATF4, ATF7IP2, ATG2A, ATP5F1A, ATP5F1B, ATP5F1C, ATP5MC2, ATP5MG, ATXN1, B3GNT2, BBLN, BCL3, BHLHE40, BIN1, BNIP1, BNIP3L, BRI3, BRWD1, BTF3, BTG3, BUD31, CACYBP, CALM3, CAPZB, CARHSP1, CASP4, CBLB, CCDC59, CCL3, CCL5, CCNL1, CD27, CD44, CD69, CD74, CD82, CD83, CDCA7, CEMIP2, CIRSR, CLDND1, CMC1, CNN2, CNOT1, COG3, COPS2, CORO1A, COTL1, COX4I1, COX5A, CSRNP1, CTLA4, CTSA, CUL3, CXCR4, DDIT4, DNAJB1, DNPH1, DUSP1, DUSP10, DUSP2, DUSP4, DUSP5, DYNLT1, EAPP, EEF2, EID1, EIF1, EIF1B, EIF3D, EIF3F, EIF3G, EIF3H, EIF3I, EIF3K, EIF3L, EIF4H, EIF5A, ELF1, ELOVL5, EMB, EPC1, ETF1, FABP5, FAM177A1, FHIP2A, FKBP11, FLNB, FXR1, GADD45B, GALNT2, GAPDH, GATA3, GDE1, GET4, GMFG, GNAS, GPR183, GPSM3, GTF2B, GYPC, GZMK, H1-10, H1-2, H1-4, H1-5, H2AC25, H2AJ, H2AZ1, HAUS3, HDIP1, HEBP2, HERPUD1, HIF1A, HIGD2A, HINT1, HLA-DMA, HLA-DPA1, HLA-DQA1, HLA-DQB1, HLA-DRA, HLA-DRB1, HLA-DRB5, HMGA1, HMGB1, HMGB2, HMGN2, HNRNPA1, HNRNPH3, HNRNPL, HNRNPLL, IDH2, IER5, IGBP1, IP6K2, ISCA1, JMJD6, JUNB, KBTBD2, KDM2A, KRR1, KRT10, LDHB, LEPROTL1, LGALS1, LIMD2, LTAP1, LYAR, MACROH2A1, MAP2K2, MAPK1IP1L, MAPKAPK2, MCM5, MCUB, MDH2, MFNG, MGAT4A, MKI67, MMADHC, MPG, MPST, MPZL3, MRPL10, MRPL22, MRPL54, MRPS15, MT-ATP8, MT-CO2, MT-CO3, MT1E, MTDH, MXD4, MYL6B, MZT2A, NAMPT, NAP1L1, NDUFB11, NDUFB9, NELFCD, NELL2, NFKB1, NFKBIA, NFKBIZ, NINJ1, NOP53, NOP58, NPM1, NR4A2, NRBF2, NUDT21, OCIAD2, ODC1, OSER1, OXA1L, P4HB, PABPC1, PASK, PCBD1, PCGF5, PCIF1, PDE4B, PDE4D, PDZD8, PELI1, PER1, PFDN4, PFKFB3, PHB2, PIK3IP1, PIK3R1, PIM3, PMAIP1, POLR1D, PPA1, PPIA, PPIF, PPP1CC, PPP6R2, PRDM1, PRDX6, PSMB1, PSMD7, PTRHD1, PTTG1, RACK1, RAD23B, RALY, RBBP6, RBM38, RELB, RGS1, RGS10, RHBDD2, RHOG, RHOH, RIOK3, RNF145, RPL12, RPL13A, RPL4, RPL7, RPLP0, RPSA, RSL24D1, RSRC2, RTRAF, RUNX3, SAMSN1, SARAF, SCAND1, SF3B6, SFPQ, SFXN1, SIRPG, SLC25A25, SLC25A3, SLC25A5, SLC25A6, SLC37A3, SMC3, SNRPA, SNRPC, SNX9, SP3, SPOCK2, SQSTM1, SSH2, STAM, STK17A, STMN1, SUB1, SYF2, SYNJ2, TCAF2, TENT5C, TERF2IP, TIPARP, TKT, TMED3, TMEM238, TNFAIP3, TNFRSF9, TOMM20, TOMM22, TSC22D3, TUBA1B, TYMS, UBALD2, UBC, UBE2D2, UBE2D3, UBE2J1, UBXN1, UFC1, UQCRB, UQCRFS1, URM1, USP3, VIM, VPS37B, WHAMM, WHRN, WTAP, YARS1, YPEL5, ZBTB1, ZCRB1, ZFP36, ZFP36L2, ZNF326, ZNHIT3, ZYX

Column: 41467_2025_59298_MOESM6_ESM.xlsx-SupplementaryTable6-Timepoint-S-gene
Genes (81): ANLN, APOM, AREG, BCAT1, BEX1, BIRC5, CCNB2, CD83, CDC25A, CDC45, CDC6, CDCA2, CDCA5, CDT1, CENPU, CENPV, COCH, COL1A1, CTNNAL1, CXCL8, DLGAP5, DMC1, DTL, DUSP10, DUSP4, ELL2, EPB41L2, ETNK2, GALR2, GEM, GINS2, GNG4, GRK3, GTSE1, H2BC17, H3C8, HIVEP1, HJURP, HMGB3, HROB, JAG1, KCNB1, KIF15, LRRC37B, MATR3, MCM10, MDK, MND1, MYL9, N4BP3, NDN, OGDHL, ORC1, ORC6, PBK, PER1, PIM3, PKMYT1, PLEKHH2, PLK1, PMAIP1, POLE2, POLQ, PROSER2, RASGRP4, RNF103, SHCBP1, SKA3, SLC16A14, SLC37A3, SNX9, SPATA2, SPC24, SPRY1, TLR2, TRIB1, UBE2C, UBE2E2, VDR, WHRN, ZNF704

Column: 41467_2025_59298_MOESM7_ESM.xlsx-SupplementaryTable7-Regulons_To-gene
Genes (2166): AAGAB, AAK1, AAR2, ABCA7, ABCB7, ABCF3, ABHD17A, ABHD17C, ABHD2, ABI1, ABI3, ACAD11, ACAP1, ACBD3, ACIN1, ACTB, ACTG1, ACTN4, ACTR2, ACTR3, ACTR6, ACYP2, ADA, ADAM15, ADAM17, ADAP1, ADAR, ADARB1, ADAT1, ADCY7, ADD3, ADGRE5, ADGRG1, ADIPOR1, ADISSP, ADORA2A, ADPGK, ADRM1, AEBP2, AFTPH, AGAP2, AGBL5, AGK, AGO4, AGPAT1, AGPAT2, AGTRAP, AHCYL2, AHDC1, AHNAK, AHR, AHSA1, AK3, AKAP10, AKAP13, AKAP8, AKIRIN1, AKIRIN2, AKNA, AKT2, ALAD, ALG6, ALKBH3, AMD1, AMDHD2, AMFR, AMMECR1L, ANAPC4, ANKHD1, ANKRD11, ANKRD13A, ANKRD13D, ANTKMT, ANXA1, ANXA11, ANXA4, ANXA6, AOAH, AP1B1, AP1G1, AP1M1, AP2M1, AP2S1, APBA3, APBB1, APEH, APEX2, APMAP, APOBR, APOL6, APPL2, APTX, ARAP1, ARB2A, AREG, AREL1, ARF1, ARF6, ARFIP1, ARFIP2, ARHGAP15, ARHGAP25, ARHGAP27, ARHGAP30, ARHGAP35, ARHGAP4, ARHGAP9, ARHGDIA, ARHGDIB, ARHGEF1, ARHGEF2, ARHGEF3, ARHGEF7, ARID2, ARID4A, ARID4B, ARID5A, ARID5B, ARIH1, ARL2BP, ARL4C, ARL5B, ARL8A, ARNT, ARPC1B, ARPC2, ARPC3, ARPC5L, ARRB1, ARRB2, ARRDC2, ARRDC3, ASAP1, ASB2, ASB3, ASB6, ASCC1, ASNSD1, ASXL1, ATAD2, ATF2, ATF4, ATF7IP, ATG101, ATG16L1, ATM, ATP13A1, ATP23, ATP2A3, ATP2C1, ATP6V0C, ATP6V0D1, ATP6V0E1, ATP6V1D, ATP8B2, ATR, ATXN10, ATXN2, ATXN7L3, AURKAIP1, AUTS2, AVL9, AXIN1, AZI2, B2M, B3GALT4, B3GAT3, B3GNT2, B4GALT1, BACC1, BAG6, BAK1, BAZ1A, BAZ2A, BBC3, BBIP1, BBS4, BCAP31, BCAS2, BCKDHA, BCL10, BCL11B, BCL2A1, BCL2L1, BCL3, BCL6, BCL9L, BECN1, BET1L, BFAR, BHLHE40, BID, BIN1, BIRC2, BIRC3, BLOC1S6, BLZF1, BNIP3L, BOD1L1, BORCS5, BPTF, BRAP, BRD3, BRF1, BRF2, BRI3, BRMS1, BROX, BRWD3, BTAF1, BTF3, BTG1, BTG2, BUD31, BZW1, C12orf57, C12orf75, C14orf119, C15orf61, C16orf54, C18orf21, C19orf25, C1GALT1, C1orf122, C1orf162, C1orf21, C3orf38, C6orf89, C8orf82, C9orf78, C9orf85, CAB39, CACYBP, CALM1, CALU, CAMK2G, CAMK4, CANX, CAP1, CAPG, CAPN1, CAPN10, CAPN15, CAPRIN1, CAPZA1, CASP8, CAST, CBLL1, CBX4, CCAR2, CCDC102A, CCDC107, CCDC137, CCDC159, CCDC174, CCDC59, CCDC69, CCDC88B, CCDC88C, CCDC9, CCL3, CCL5, CCM2, CCND2, CCND3, CCNDBP1, CCNI, CCNK, CCNL1, CCNL2, CCR7, CD164, CD2, CD247, CD2BP2, CD300A, CD37, CD38, CD47, CD53, CD63, CD74, CD79B, CD81, CD82, CD83, CD9, CDC123, CDC27, CDC34, CDC37L1, CDC42EP3, CDC42SE2, CDC50A, CDIP1, CDIPT, CDK11B, CDK13, CDK17, CDK7, CDK9, CDKN2AIP, CDKN2D, CDV3, CENPQ, CEP63, CEP85L, CFAP20, CFL1, CFLAR, CGGBP1, CHCHD5, CHD2, CHIC2, CHID1, CHMP1A, CHMP2B, CHN2, CHORDC1, CHST10, CHST11, CIAO2B, CIB1, CIRSR, CITED2, CIZ1, CLASP1, CLASRP, CLINT1, CLK1, CLK3, CLMB, CLN5, CLP1, CLPTM1L, CLTC, CMTR2, CNDP2, CNOT1, CNOT2, CNOT3, CNPPD1, COA6, COG3, COG4, COMMD5, COMMD6, COMMD9, COPA, COPG2, COQ10B, COQ4, COQ6, CORO1A, CORO1B, CORO1C, COX10, COX14, COX17, COX5B, COX6B1, COX7A2L, COX8A, CPNE2, CPSF7, CPT1A, CRACR2A, CREB1, CREB3, CREBRF, CREBZF, CREM, CRIPT, CRKL, CSGALNACT2, CSK, CSNK1A1, CSNK1D, CSNK1G2, CSNK1G3, CSRNP1, CSRP1, CST7, CSTF1, CSTF2, CTCF, CTDNEP1, CTDSP2, CTDSPL2, CTNNA1, CTNNBL1, CTR9, CTSB, CTSW, CUL3, CUL4A, CUL4B, CUL9, CWC15, CWC25, CXCR3, CXCR4, CYB561A3, CYB561D2, CYB5R4, CYBA, CYFIP2, CYP4F22, CYSTM1, CYTH1, DALRD3, DAZAP2, DBNL, DBR1, DCAF16, DCAF6, DCAF7, DCAF8, DCP1A, DCP2, DDA1, DDHD1, DDIT3, DDOST, DDT, DDX1, DDX42, DDX47, DDX49, DDX5, DDX50, DDX55, DDX60, DEDD2, DEGS1, DENND1B, DENND1C, DENND3, DENR, DESI2, DGKZ, DGUOK, DHPS, DHRS3, DHX36, DHX8, DIDO1, DIS3, DLGAP4, DLST, DMAP1, DMTF1, DMTN, DMWD, DNAJA1, DNAJA2, DNAJA3, DNAJB1, DNAJB14, DNAJB2, DNAJB6, DNAJB9, DNAJC1, DNAJC10, DNAJC5, DNAJC7, DNM2, DNMT1, DNMT3A, DNTTIP2, DOCK10, DOCK11, DOCK2, DOCK9, DOK1, DOK2, DOP1B, DPH3, DPM1, DPP3, DPP8, DRC8, DTX3, DTX3L, DUSP1, DUSP10, DUSP11, DUSP2, DUSP28, DUSP4, DUSP5, DUSP6, DVL3, DYNC1I2, DYNLRB1, DYRK1A, DYRK1B, DYRK2, E2F4, EAF1, EAPP, ECE1, ECSIT, EDC4, EDEM2, EEF1A1, EEF2K, EFHD2, EHBP1L1, EIF1, EIF1AD, EIF1B, EIF2A, EIF2AK2, EIF2AK3, EIF2B1, EIF2B2, EIF2S2, EIF3A, EIF3D, EIF3H, EIF3K, EIF3L, EIF3M, EIF4E, EIF4E2, EIF4G1, EIF5A, EIF5A2, EIF6, ELAVL1, ELF1, ELF2, ELF4, ELK3, ELK4, ELL2, ELMO1, ELOF1, EMC7, EML2, EML3, EML4, EMP3, ENDOV, ENTPD4, ENTPD6, EP300, EPC1, EPN1, EPSTI1, ERBIN, ERCC1, ERCC5, ERF, ERI3, ERLEC1, ERN1, ERP29, ERP44, ESCO1, ETAA1, ETS1, ETV3, ETV6, EVA1B, EVI2B, EVL, EXOC1, EXOC2, EXOC4, EXOC5, EXOSC3, EYA3, F2R, FAAP20, FAM107B, FAM117A, FAM120A, FAM120AOS, FAM120B, FAM168A, FAM177A1, FAM217B, FAM32A, FAM53B, FAM91A1, FANCM, FASTKD5, FAU, FBXO22, FBXO25, FBXO3, FBXO32, FBXO33, FBXO38, FBXO5, FBXW11, FBXW2, FCHO1, FDXR, FERMT3, FGD3, FGFR1OP2, FGR, FHIP2A, FIBP, FIS1, FKBP2, FLI1, FLNA, FMNL1, FMR1, FNDC3A, FNDC3B, FNIP1, FOS, FOSL2, FOXJ2, FOXN2, FOXN3, FOXO1, FRAT1, FRAT2, FRMD4B, FRYL, FSAF1, FUCA1, FURIN, FUZ, FXYD5, FYN, FYRD1, FZR1, G2E3, G3BP2, G6PD, GABARAP, GABARAPL1, GABARAPL2, GABPA, GABPB2, GADD45B, GAK, GALK2, GALNT7, GALT, GAPDH, GAPVD1, GAR1, GATA3, GATAD1, GATAD2B, GATB, GBA1, GBF1, GCNT2, GDAP2, GDE1, GEMIN5, GET3, GFI1, GFOD1, GGA1, GGNBP2, GGT1, GHDC, GIT2, GLI4, GLRX, GLRX3, GLS, GLYCTK, GMPR2, GNAI2, GNAI3, GNAS, GNB1L, GNB2, GNG2, GNL1, GNL2, GNL3L, GNPAT, GNPTG, GOLGA3, GOLGA5, GOLGA7, GOLGA8B, GOLGB1, GOLPH3, GORASP2, GPAA1, GPBP1, GPR137, GPR68, GPRIN3, GPS1, GPSM3, GRAMD1B, GRAP2, GRK2, GRK5, GRK6, GSDMD, GSE1, GSK3B, GSKIP, GSPT1, GTF2A2, GTF2B, GTF2F1, GTF2F2, GTF2H1, GTF2H2, GTF2H3, GTF3A, GTF3C1, GTF3C2, GTPBP10, GTPBP4, GYPC, H2AC25, H2AC6, H3-3B, HAPSTR1, HARS1, HDAC10, HDAC7, HDDC2, HELZ, HERC3, HERPUD1, HERPUD2, HEXIM1, HIF1AN, HINT1, HIPK1, HIVEP3, HLA-A, HLA-DQA1, HLA-DRA, HLA-E, HM13, HMBS, HMG20A, HMGXB3, HNRNPA0, HNRNPC, HNRNPD, HNRNPF, HNRNPH3, HNRNPLL, HNRNPU, HNRNPUL1, HOXB2, HOXB4, HPCAL1, HPS1, HS3ST3B1, HSBP1, HSP90B1, HUWE1, ICAM1, ICMT, ID2, IDH3B, IDI1, IER2, IFFO2, IFNGR1, IFRD1, IFT22, IGBP1, IGF2R, IKBKE, IKBKG, IKZF1, IL12RB1, IL16, IL23A, IL27RA, IL2RB, IL7R, IMP3, IMPACT, IMPDH1, INF2, ING2, ING3, ING4, INO80, INO80E, INPP4A, INPP5A, INPP5B, INPP5D, INPP5F, INPP5K, INTS1, INTS3, INTS4, INTS9, IQGAP1, IRAK4, IRF1, IRF2BPL, IRF4, IRF5, ISCA1, ISCU, ISG15, ISG20, ISG20L2, ISY1, ITFG1, ITGA5, ITGB1, ITGB1BP1, ITGB2, ITGB7, ITM2C, ITPA, ITPK1, ITSN2, IVNS1ABP, JAK1, JAK2, JAK3, JAKMIP1, JAML, JMJD1C, JMJD8, JMY, JOSD2, JUN, JUNB, JUND, KANSL1, KARS1, KAT6A, KAT7, KBTBD2, KCMF1, KCNAB2, KCNK6, KCNN4, KCTD10, KCTD17, KDM1B, KDM2A, KDM4C, KDM5A, KDM5B, KDM5C, KDM6B, KIAA0040, KIAA0232, KIAA0319L, KIAA2013, KICS2, KIF14, KIF20B, KIF21B, KIF9, KIFC1, KLF10, KLF12, KLF13, KLF16, KLF2, KLHL12, KLHL18, KLHL2, KLHL24, KLHL42, KLRB1, KMT2A, KMT2C, KMT2E, KMT5B, KPNA4, KRAS, KRR1, L3MBTL3, LAG3, LAMTOR1, LAMTOR3, LAPTM5, LARP4B, LARP7, LASP1, LAT, LATS1, LCLAT1, LCMT1, LCOR, LCP1, LCP2, LDB1, LDHA, LEF1, LEMD3, LENG8, LEPROT, LEPROTL1, LGALS3, LIMA1, LIMD2, LIPC, LITAF, LLGL1, LLGL2, LMAN2, LMBRD1, LNPEP, LPAR2, LPCAT4, LPGAT1, LRCH1, LRIG2, LRP10, LRRC37B, LRRC59, LRRC61, LRRC8A, LRRFIP1, LRRFIP2, LSG1, LSM1, LSM8, LSP1, LST1, LTA, LTAP1, LTB, LTO1, LUZP1, LYPLA2, LYRM1, LYRM2, LYRM7, LYRM9, LYST, LZTR1, M6PR, MACIR, MAD1L1, MAD2L1BP, MAF, MAGED1, MAGED2, MAGOH, MAML1, MANBAL, MANF, MAP1LC3A, MAP3K7, MAP3K8, MAP4K2, MAP7D1, MAPDA, MAPKAPK2, MAPKAPK3, MAPRE2, MARK3, MAU2, MAX, MBD1, MBD2, MBD5, MBD6, MBNL1, MBNL2, MBP, MBTPS1, MCRIP1, MDM2, MDM4, MED10, MED15, MED18, MED25, MED28, MED30, MED6, MED7, MEF2D, METRN, METRNL, METTL21A, METTL2A, METTL5, MFF, MFN1, MFNG, MFSD11, MGAT4A, MGAT5, MGST3, MIA3, MICALL1, MID1IP1, MIDN, MIEF1, MIEN1, MIER1, MINK1, MLEC, MLF2, MLLT10, MLLT11, MLLT6, MOAP1, MOB4, MOCS3, MORC2, MORC3, MORN2, MOSPD3, MPC2, MPG, MPHOSPH8, MPV17, MPZL3, MRPL10, MRPL16, MRPL22, MRPL27, MRPL28, MRPL3, MRPL33, MRPL38, MRPL43, MRPL47, MRPL53, MRPL54, MRPS14, MRPS16, MRPS22, MRTFA, MTERF1, MTERF4, MTF1, MTG2, MTHFR, MTIF2, MTIF3, MTMR2, MTPN, MTRF1L, MTX2, MUL1, MVP, MXD4, MXRA7, MYADM, MYCBP, MYG1, MYH9, MYL12A, MYL12B, MYL6B, MYLIP, MYNN, MYO1E, MYO1G, MYO9B, MZT2A, N4BP1, N4BP2L1, NAA10, NAA20, NAA35, NAA60, NACA, NAGK, NAGPA, NAMPT, NAP1L4, NAPEPLD, NARS2, NBN, NBR1, NCF1, NCF4, NCKAP1L, NCOA2, NCOA3, NCOA7, NCOR2, NCSTN, NDEL1, NDOR1, NDUFA1, NDUFA5, NDUFB3, NDUFB5, NDUFB7, NDUFS2, NDUFS3, NECAP2, NEK7, NEK9, NELFE, NEU1, NFAT5, NFATC2, NFATC3, NFE2L2, NFIL3, NFKB1, NFKB2, NFKBIA, NFKBIB, NFKBIE, NFS1, NFYB, NGDN, NHERF1, NIFK, NINJ1, NINJ2, NIP7, NIPBL, NKG7, NKRF, NOC2L, NOL12, NOL8, NOP10, NOP2, NOP58, NOSIP, NPRL2, NR1H2, NR3C1, NR4A2, NR4A3, NRAS, NRGN, NRIP1, NSA2, NSMCE3, NSUN5, NTMT1, NTPCR, NUBP1, NUDT21, NUDT5, NUDT8, NUMA1, NUMB, NUP155, NUP214, NUP54, NXF1, NXT2, OARD1, OAS2, OASL, OCIAD1, OCIAD2, ODC1, ODF2L, OFD1, OGDH, OGFOD3, OGT, ORC2, ORC4, OSER1, OSGEPL1, OST4, OSTF1, OTUB1, OTUD5, OTUD7B, OXLD1, OXNAD1, P4HB, P4HTM, PAAF1, PABIR3, PABPC4, PABPN1, PACSIN1, PAFAH1B1, PAFAH1B2, PAG1, PAIP2, PAK1IP1, PAN3, PARD6B, PARN, PARP10, PARP14, PARP3, PARP4, PARP9, PARVG, PASK, PATL1, PATZ1, PBXIP1, PCBP1, PCBP2, PCED1B, PCF11, PCGF5, PCID2, PCIF1, PCM1, PCNX3, PCOLCE, PCSK7, PCYT1A, PDCD1, PDCD10, PDCD6, PDE4B, PDE4D, PDE4DIP, PDGFRB, PDK2, PDLIM2, PDLIM5, PDPK1, PDS5A, PDXK, PDZD11, PEF1, PELI1, PET100, PEX16, PEX2, PEX6, PFDN5, PFDN6, PFKP, PFN1, PGAP2, PGAP3, PGGT1B, PGPEP1, PGS1, PHAX, PHB2, PHC1, PHF12, PHF20, PHF5A, PHLDB2, PHTF1, PI4K2A, PIBF1, PICALM, PIDD1, PIF1, PIGA, PIGB, PIGT, PIH1D1, PIK3C3, PIK3CA, PIK3R1, PIK3R5, PIKFYVE, PIM3, PIP5K1A, PJA1, PKN1, PLA2G6, PLAGL1, PLCB2, PLCD1, PLCG1, PLEKHF1, PLEKHG3, PLEKHM1, PLEKHO1, PLOD3, PLSCR1, PMAIP1, PMPCA, PMPCB, PNISR, PNN, PNPLA8, PNRC1, POGZ, POLD4, POLDIP3, POLR1D, POLR2C, POLR2H, POLR2J3, POLR2M, POLR3C, POLR3D, POLR3H, POU2F2, PPHLN1, PPIA, PPID, PPIF, PPIG, PPIL3, PPM1B, PPME1, PPP1R11, PPP1R15A, PPP1R16B, PPP1R18, PPP1R21, PPP2R2D, PPP2R5E, PPP4C, PPP6C, PPP6R1, PPP6R2, PRDM1, PRDM2, PRELID1, PREPL, PREX1, PRF1, PRKAB2, PRKACA, PRKACB, PRKAG1, PRKAG2, PRKAR2A, PRKCQ, PRKCSH, PRKRA, PRKRIP1, PRMT6, PRPF38A, PRPF6, PRR5, PRR5L, PRRC2C, PRSS23, PRSS36, PSAP, PSD4, PSEN1, PSMA6, PSMB1, PSMB4, PSMB7, PSMB9, PSMC1, PSMC2, PSMD11, PSMD13, PSMD14, PSMD6, PSMD7, PSMF1, PSMG3, PSMG4, PSTPIP1, PTAR1, PTBP2, PTGES2, PTK2B, PTPN1, PTPN12, PTPN2, PTPN4, PTPN7, PTPRA, PTPRC, PTPRE, PTPRJ, PTRH2, PUF60, PUM3, PURB, PXN, PYM1, PYROXD1, RAB11B, RAB11FIP2, RAB14, RAB1A, RAB27A, RAB2A, RAB35, RAB37, RAB3GAP1, RAB43, RAB5A, RAB5B, RAB5C, RAB7A, RAB8B, RABEP2, RABEPK, RABGAP1L, RABL6, RAC2, RACK1, RAD51D, RAE1, RALA, RALB, RALGDS, RAP1B, RAP2B, RAP2C, RAPGEF6, RARA, RARG, RARS1, RASA3, RASAL2, RASAL3, RASGRP2, RASSF1, RASSF5, RB1CC1, RBBP6, RBCK1, RBIS, RBL2, RBM19, RBM22, RBM34, RBM38, RBM39, RBM5, RBMS1, RBPJ, RCAN3, RCC2, RCHY1, RCSD1, REL, RELB, RER1, RESF1, REST, RFK, RFTN1, RFX1, RFX7, RFXANK, RGS10, RGS14, RGS19, RGS3, RHBDF2, RHEB, RHOF, RHOG, RIC1, RIC8A, RILPL2, RIN3, RINL, RIOK1, RIOK3, RIPK2, RLF, RLIM, RMDN1, RMDN3, RNASEH1, RNASEH2B, RNASEK, RNF113A, RNF14, RNF166, RNF167, RNF168, RNF19A, RNF213, RNF214, RNF220, RNF4, RNF40, RNF44, RNF6, RNF7, RNFT1, RNMT, RNPEPL1, RO60, ROCK1, ROMO1, RORA, RP9, RPF1, RPF2, RPL10, RPL13, RPL17, RPL18, RPL18A, RPL19, RPL23, RPL23A, RPL24, RPL26, RPL26L1, RPL27, RPL27A, RPL28, RPL29, RPL30, RPL31, RPL32, RPL34, RPL37, RPL37A, RPL38, RPL41, RPL6, RPL8, RPL9, RPLP2, RPS12, RPS13, RPS14, RPS16, RPS18, RPS19, RPS19BP1, RPS21, RPS25, RPS27, RPS27A, RPS27L, RPS28, RPS3A, RPS4X, RPS5, RPS6, RPS6KA1, RPS6KA3, RPS7, RPSA, RRAGC, RRBP1, RREB1, RRP12, RRS1, RSL1D1, RSL24D1, RUNX1, RUNX3, RXRA, S100A11, S1PR4, S1PR5, SAMD8, SAMD9L, SAMHD1, SAP30BP, SAP30L, SART1, SART3, SASH3, SAT1, SATB1, SBDS, SBF1, SBNO2, SCAF11, SCAF4, SCAMP2, SCAMP3, SCNM1, SCYL2, SCYL3, SDAD1, SDCBP, SDE2, SDF2, SDHAF2, SDHB, SEC11A, SEC13, SEC14L1, SEC22B, SEC23B, SEC23IP, SEC24A, SEC24C, SEC31A, SEC61G, SECISBP2, SELPLG, SENP1, SENP7, SERINC1, SERINC5, SERTAD1, SERTAD2, SETD5, SETDB1, SF3A1, SF3B2, SF3B6, SFI1, SFMBT2, SFPQ, SFSWAP, SFT2D1, SFXN1, SH2B1, SH2D3C, SH3BGRL3, SH3BP1, SH3GLB2, SH3KBP1, SHARPIN, SHC1, SHMT2, SHQ1, SIAH2, SIGIRR, SIK3, SIL1, SIN3A, SIPA1, SIRT6, SIRT7, SKIL, SLA2, SLAIN1, SLC12A6, SLC12A7, SLC16A3, SLC25A11, SLC25A17, SLC25A33, SLC25A36, SLC25A46, SLC29A1, SLC2A6, SLC30A7, SLC30A9, SLC35B2, SLC35E1, SLC35H1, SLC38A1, SLC38A10, SLC39A10, SLC39A13, SLC39A8, SLC43A3, SLC44A2, SLC49A4, SLC4A1AP, SLC66A2, SLC6A6, SLC75A1, SLC7A1, SLF1, SLFN12L, SLU7, SLX9, SMAD2, SMAD3, SMAD7, SMAP1, SMARCA2, SMARCC1, SMCHD1, SMDT1, SMG6, SMIM15, SMIM20, SMNDC1, SMPD3, SMS, SMU1, SNAP23, SNRNP200, SNRPB, SNRPB2, SNU13, SNX1, SNX3, SOCS3, SON, SP110, SPATA2, SPATS2L, SPG21, SPG7, SPICE1, SPN, SPNS1, SPPL3, SPRING1, SPSB3, SPTLC1, SPTLC2, SPTY2D1, SQSTM1, SRCAP, SRD5A1, SREBF2, SRGAP2, SRGN, SRP14, SRRM2, SRSF2, SRSF5, SRSF6, SS18, SSBP1, SSBP3, SSBP4, SSH2, SSR2, SSR3, ST3GAL1, ST3GAL4, ST6GAL1, ST8SIA4, STAG2, STAMBPL1, STARD3, STAT1, STAT2, STAT3, STAT5B, STAT6, STIM1, STIM2, STK16, STK24, STK38, STK4, STRAP, STT3B, STUB1, STX10, STX11, STX5, SUB1, SUCO, SUGT1, SUMO1, SUN2, SUPT16H, SUPT3H, SUPT4H1, SUPT5H, SUPT6H, SUPT7L, SUSD1, SYAP1, SYF2, SYMPK, SYNCRIP, SYNE1, SYNJ2, SYNRG, SYTL2, SYTL3, TADA3, TAF10, TAF11, TAF2, TAF7, TAGLN2, TANGO2, TANK, TAOK3, TAP1, TAPBP, TASOR2, TAX1BP1, TBC1D1, TBC1D10C, TBC1D22A, TBC1D22B, TBC1D25, TBCA, TBKBP1, TBPL1, TBX21, TCAF1, TCAF2, TCEAL8, TCF7, TCHP, TCIRG1, TCOF1, TCP1, TCTN3, TDRD3, TECPR1, TEN1, TES, TEX264, TFEB, TFG, TFIP11, TFRC, TGFB1, TGFBR1, TGFBR3, TGFBRAP1, TGIF1, TGOLN2, THAP11, THAP2, THEMIS, TIGAR, TIMM23, TIMMDC1, TINF2, TIPARP, TIPE2, TLE5, TLN1, TM2D1, TM9SF1, TM9SF2, TM9SF3, TMA7, TMBIM1, TMC6, TMC8, TMCO4, TMED10, TMED8, TMEM101, TMEM109, TMEM127, TMEM128, TMEM129, TMEM134, TMEM138, TMEM147, TMEM156, TMEM161B, TMEM167A, TMEM184C, TMEM204, TMEM208, TMEM218, TMEM219, TMEM222, TMEM230, TMEM242, TMEM243, TMEM256, TMEM33, TMEM41B, TMEM59, TMEM60, TMEM63A, TMEM64, TMEM71, TMEM87A, TMEM9B, TMUB1, TMUB2, TNFAIP1, TNFAIP3, TNFAIP8, TNFRSF14, TNFRSF1A, TNFRSF1B, TNFSF10, TNIP1, TNIP3, TNKS, TNKS2, TNPO3, TNRC18, TNRC6A, TNRC6B, TOM1, TOMM20, TOMM7, TOMM70, TOP1, TOPBP1, TOPORS, TP53I13, TPGS1, TPM3, TPP1, TPP2, TPRG1L, TPRKB, TPST2, TPT1, TRA2B, TRABD, TRAF1, TRAF3IP2, TRAF3IP3, TRAF5, TRAPPC1, TRAPPC10, TRAPPC13, TRAPPC2B, TRAPPC3, TRAPPC4, TRAPPC6A, TRAPPC6B, TRAPPC8, TRAT1, TRIM11, TRIM41, TRIM44, TRIM8, TRIP12, TRMT10C, TRMT112, TRMT44, TRMT6, TRMU, TRNT1, TRPV2, TSC22D1, TSC22D2, TSC22D3, TSC22D4, TSG101, TSPAN14, TSPAN2, TSPO, TSSC4, TSTD1, TTC1, TTC14, TTC17, TTC39C, TTC7A, TUBA1B, TUBA1C, TUBGCP6, TUFM, TVP23B, TWF1, TXN2, TXNDC15, TXNDC17, TXNDC5, TXNIP, TXNRD1, TYW1, U2AF1, U2AF2, U2SURP, UBA2, UBA5, UBA52, UBA6, UBA7, UBAC1, UBAC2, UBALD1, UBAP2, UBASH3B, UBC, UBE2B, UBE2D2, UBE2D3, UBE2E1, UBE2F, UBE2H, UBE2J2, UBE2L6, UBE2M, UBE2N, UBE2O, UBE2Q1, UBE4A, UBLCP1, UBQLN1, UBR7, UBTF, UCKL1, UCP2, UFC1, UHMK1, ULK3, UMAD1, UNC119, UNC13D, UNC45A, UPP1, UQCRC2, UQCRH, UQCRQ, URM1, USB1, USE1, USF1, USP16, USP19, USP3, USP33, USP34, USP36, USP46, USP7, USP8, USP9X, USPL1, UTP11, UTP3, UTRN, UVRAG, UXS1, VANGL1, VASP, VAV1, VCPIP1, VDAC3, VEGFB, VEZF1, VMA12, VMA21, VMP1, VPS13B, VPS16, VPS25, VPS45, VPS4B, VPS51, VPS52, VPS53, VTA1, VTI1A, WAPL, WARS1, WASF2, WDFY1, WDR1, WDR24, WDR26, WDR3, WDR35, WDR37, WDR45, WDR48, WDR5, WDR7, WDR83, WDR83OS, WIPF1, WNK1, WRAP53, WRNIP1, WSB2, WTAP, WWP2, XAF1, XCL1, XCL2, XIAP, XKR6, XPO4, XRCC4, XRN1, XRN2, YARS1, YIPF1, YIPF2, YIPF3, YKT6, YME1L1, YPEL2, YPEL5, YRDC, YTHDF1, YTHDF3, YWHAB, ZAP70, ZBED11, ZBED4, ZBTB1, ZBTB11, ZBTB20, ZBTB25, ZBTB4, ZBTB5, ZBTB7A, ZC3H11A, ZC3H12A, ZC3H12D, ZC3H13, ZCCHC2, ZCCHC9, ZDHHC24, ZDHHC5, ZDHHC6, ZEB1, ZEB2, ZER1, ZFAND2A, ZFAND3, ZFAND5, ZFAND6, ZFC3H1, ZFP36, ZFP36L1, ZFPL1, ZFPM1, ZFY, ZFYVE16, ZFYVE28, ZGPAT, ZGRF1, ZHX1, ZHX2, ZKSCAN1, ZKSCAN5, ZMAT3, ZMIZ1, ZMPSTE24, ZMYND11, ZMYND8, ZNF101, ZNF143, ZNF18, ZNF184, ZNF197, ZNF217, ZNF22, ZNF234, ZNF263, ZNF276, ZNF331, ZNF335, ZNF394, ZNF410, ZNF468, ZNF496, ZNF512, ZNF518A, ZNF557, ZNF580, ZNF593, ZNF598, ZNF622, ZNF644, ZNF655, ZNF710, ZNF75D, ZNF761, ZNF765, ZNF77, ZNF778, ZNF808, ZNF83, ZNHIT1, ZNRD2, ZPR1, ZRANB2, ZSCAN29, ZSCAN32

Column: 41467_2025_59298_MOESM9_ESM.xlsx-SupplementaryTable9-Precursor-S-gene
Genes (139): ABHD17A, AIF1, ALYREF, AOAH, ARF6, ATP5F1D, ATP5IF1, ATP5MC1, BATF3, BAX, BCL7C, BTG1, C12orf57, C1QBP, CAPNS1, CCL3, CCL4, CCL5, CD74, CD81, CHCHD10, CISD3, CLTB, CMC1, CMTM3, COPRS, COTL1, CST7, CTDNEP1, CYBA, EBPL, EFHD2, FCGR3A, FKBP11, FOS, GADD45B, GBP5, GLRX5, GLS, GNAI2, GNAS, GNB2, GNLY, GPR174, GPX4, GZMB, GZMH, GZMK, H1-10, H2AX, H2AZ2, HEBP2, HLA-DMA, HLA-DPA1, HLA-DPB1, HLA-DQA1, HLA-DQB1, HLA-DRA, HLA-DRB1, HLA-DRB5, HNRNPA1, HNRNPAB, HNRNPD, HNRNPL, HSP90AA1, HSP90AB1, HSPD1, HSPE1, IFITM3, IFT25, JUN, JUND, KHDRBS1, KLRD1, KLRG1, KRT10, LAG3, LTA, LYST, MAP1LC3B, MAP2K2, MLEC, MMP24OS, MT2A, MZT2A, MZT2B, NDUFAF8, NENF, NFKBIA, NICOL1, NKG7, NUDT8, ODC1, PABPN1, PDXK, PLAAT4, PLEK, PNRC1, POP4, PPIF, PPP1R14B, PPP1R35, PTP4A2, RAC1, RALBP1, RANBP1, RCN2, RGS1, RNF187, RPL12, RPL21, RPL22L1, RPL23, RPS4X, RRP36, SET, SFPQ, SLBP, SOCS1, SRM, SRSF9, SSBP4, STK17A, STUB1, SUZ12, TAF10, TIGIT, TMEM160, TOMM40, TXNL4A, TYMS, UBALD2, UBE2M, UBE2S, XCL2, YBX1, YPEL3, YWHAH, ZYX

Column: 41467_2025_59298_MOESM10_ESM.xlsx-SupTable10_EM-Ex_vs_EM_DEG_SC-Unnamed_0
Genes (327): AAK1, ACTG1, AK3, AKIRIN2, ANKRD11, ANP32B, ARF1, ARHGDIB, ARHGEF1, ARID4B, ARID5A, ARPC5L, ATF4, ATG2A, ATP5F1A, ATP5F1B, ATP5MC2, ATXN1, B3GNT2, BACH1, BAZ2A, BBLN, BCL2L11, BCL3, BHLHE40, BNIP1, BNIP3L, BRI3, BRWD1, BTF3, BTG3, BUD31, CACYBP, CALM3, CASP8, CBLB, CCDC59, CCL5, CCNH, CCNL1, CD38, CD69, CD74, CDC42SE2, CDK17, CEMIP2, CHD1, CHD2, CHI3L2, CHST11, CIRSR, CLDND1, CLEC2B, CNN2, CNOT1, COG3, COPS2, COQ10B, COTL1, COX4I1, CREBRF, CRTC3, CSDE1, CSNK1D, CSNK1G3, CSRNP1, CTLA4, CUL3, CXCR4, DDIT4, DDX6, DENND1C, DNAJB1, DNAJB6, DPP8, DUSP1, DUSP10, DUSP2, DUSP4, DUSP5, DYNLT1, EEF2, EIF1, EIF1B, EIF3D, EIF3F, EIF3G, EIF3H, EIF3L, EIF4G2, EIF4H, ELF1, ELL2, ELOVL5, ENC1, EP300, EPC1, F2R, FABP5, FAM177A1, FBXO33, FBXO7, FHIP2A, FKBP11, FLNB, FMNL1, FTH1, FXR1, FYN, GALNT2, GAPDH, GDE1, GET4, GNA13, GNAI2, GNAS, GPSM3, GTF2B, GYPC, H1-10, H1-2, H1-4, H2AC25, H2AJ, H3-3A, H3-3B, HAUS3, HELZ, HERPUD1, HIF1A, HIGD2A, HLA-DMA, HLA-DPA1, HLA-DPB1, HLA-DQB1, HLA-DRA, HLA-DRB1, HLA-DRB5, HMGA1, HMGB1, HMGB2, HMGN2, HMOX1, HNRNPA1, HNRNPH3, HNRNPL, HNRNPLL, HNRNPUL1, IDH2, IER5, IGBP1, IL6ST, IRAG2, ISCU, ITGAE, ITM2A, JMJD6, JUNB, KBTBD2, KCMF1, KDM2A, KMT2E, KRR1, KRT10, LEPROTL1, LIMD2, LRRC8C, LYST, MAP2K2, MAP3K8, MAPK1IP1L, MAPKAPK2, MEX3C, MGAT4A, MMADHC, MPG, MPZL3, MRPL10, MT-ATP8, MT-CO3, MT1E, MT1F, MTDH, MXD4, MYH9, MYL6B, MYO9B, N4BP1, NAP1L1, NDUFB9, NELL2, NFKB1, NFKBIA, NINJ1, NLRP1, NPM1, NR4A2, NUDT21, OCIAD2, ODC1, OSER1, OXA1L, P2RY8, PABPC1, PABPN1, PCGF5, PCIF1, PDE4D, PDZD8, PELI1, PER1, PFDN4, PFKFB3, PHB2, PIK3IP1, PIK3R1, PIM3, PMAIP1, PNISR, POLR1D, PPIF, PPP1CC, PPP6R2, PRDM1, PRDX6, PRKCH, PSMB1, PSMD7, PTPRJ, PTRHD1, PTTG1, RACK1, RAD23B, RALY, RB1CC1, RBBP6, RBM3, RBM38, RBM39, REL, RELB, RFTN1, RGS1, RGS10, RHBDD2, RHOG, RHOH, RICTOR, RIOK3, RNF125, RNF145, RNF19A, RPLP0, RPSA, RSF1, RSL24D1, RSRC2, RUNX3, SAMSN1, SARAF, SAT1, SCAND1, SDCBP, SF3A1, SFPQ, SFXN1, SH2D1A, SIK3, SIRPG, SLC25A25, SLC25A3, SLC25A5, SLC25A6, SLC2A3, SLC37A3, SMAP2, SNX9, SP3, SQSTM1, SRGN, SSH2, STK17A, SUB1, SYAP1, SYF2, SYNJ2, TANK, TBC1D1, TCAF2, TENT5C, TERF2IP, TIPARP, TKT, TLE5, TMED3, TNFAIP3, TNKS2, TOMM20, TOX, TRPC4AP, TSC22D3, TSPYL2, UBC, UBE2D3, UBE2J1, UBXN1, UQCRB, UQCRFS1, USP3, VIM, VPS37B, WHAMM, WHRN, WIPF1, WTAP, YARS1, YPEL5, ZBTB1, ZC3H12A, ZCRB1, ZFP36, ZFP36L2, ZNF267, ZNF292, ZNF326, ZNF580, ZYX

Column: 41467_2025_59298_MOESM13_ESM.xlsx-Fig4d-Gene
Genes (52): ADRB2, BCL3, CD300A, CD44, CD69, CD74, CD83, CISH, CTLA4, CX3CR1, DUSP4, DUSP5, FCGR3A, GIMAP5, GIMAP7, GPR171, GZMB, GZMM, HIF1A, HLA-DRA, HLA-DRB1, HMGA1, IFITM1, IFITM2, IRF2, IRF7, KIR2DL3, KIR3DL1, KLRB1, KLRD1, NFKB1, NFKBIA, NFKBIE, NKG7, NR4A2, PDE4D, PELI1, PER1, PIM3, PRDM1, PRF1, RELB, RGS1, RGS3, S1PR1, S1PR5, SAMD9, SAMD9L, SEMA4C, STAT1, TRIM22, ZEB2

Column: 41467_2025_59298_MOESM13_ESM.xlsx-Fig4g-Regulon; 41467_2025_59298_MOESM13_ESM.xlsx-Fig4f-regulon; 41467_2025_59298_MOESM13_ESM.xlsx-FigS10b-Regulon
Genes (12): BHLHE40, BPTF, ELF4, JUND, KLF13, KLF16, KLF2, MXD4, RARG, RELB, STAT1, TBX21

Column: 41467_2025_59298_MOESM13_ESM.xlsx-Fig5g-Gene
Genes (32): CCL5, CD27, CD28, CD7, CXCR3, CXCR4, FOS, GATA3, GNLY, GZMB, GZMH, GZMK, HLA-DRA, IFITM1, IFITM2, IFNAR1, IFNAR2, IFNG, IL10RA, IL4R, IL7R, JUN, JUND, KLRD1, KLRG1, NKG7, S100A4, S100A6, S1PR1, SELL, TNF, ZAP70
